Paper: PMC4427821
Source: Rummagene, which extracts columns of genes from supplementary tables. Genes are given as human symbols even where the study used another organism, and not in the table's order.

Column: TRT2015-561490.nxml--Cytokine_pg_mL
Caption: levels of IL-17 and higher levels of IL-12 compared with the male adult patients (**Table 5**)  Differences in the serum cytokine levels in the adult Tanzanian patients based on gender and mycobacterial culture from lymph nodesIFN-γTNF-αGM-CSFIL-1βIL-2IL-4IL-5IL-6IL-8IL-10IL-12IL-15IL-17
Genes (8): IL10 IL15 IL17A IL1B IL2 IL4 IL5 IL6

Column: TRT2015-561490.nxml--Unnamed_0
Genes (6): IL10 IL1B IL2 IL4 IL5 IL6
